Paper: PMC7870822 (part 6 of 12)
Source: Rummagene, which extracts columns of genes from supplementary tables. Genes are given as human symbols even where the study used another organism, and not in the table's order.

Column: 41467_2021_21146_MOESM12_ESM.xlsx-Supplemental_Data_File_10-Unnamed_326
Caption: according to analyses using the hypergeometric test (Supplementary Fig. 4a and Supplementary Data Files 8–**10**)  Supplementary Data 10
Genes (20): BAG3, CASP8, CAV1, CDH2, CTSB, FCGR3B, FGA, IRF4, ITGB2, MCM4, MTR, MYH9, NFE2L2, NLRC4, SERPINA1, SOD3, TBXAS1, TFPI, TMEM106B, XDH

Column: 41467_2021_21146_MOESM12_ESM.xlsx-Supplemental_Data_File_10-Unnamed_327
Caption: according to analyses using the hypergeometric test (Supplementary Fig. 4a and Supplementary Data Files 8–**10**)  Supplementary Data 10
Genes (20): ATM, BRCA1, CDKN1C, CYBB, CYGB, FADS1, FANCC, FOXI1, HNF1A, IKBKB, LMTK2, MDM4, NCOA1, OLR1, REL, SHMT1, TERT, TFR2, TNFSF4, TRAF6

Column: 41467_2021_21146_MOESM12_ESM.xlsx-Supplemental_Data_File_10-Unnamed_328
Caption: according to analyses using the hypergeometric test (Supplementary Fig. 4a and Supplementary Data Files 8–**10**)  Supplementary Data 10
Genes (20): ADRB1, BRCA2, CHST1, CR2, CYP19A1, ERCC3, IFNGR1, MT2A, MTOR, PABPC4, PCDH15, PRDX1, SHMT1, SMAD3, TBX15, TFRC, TGFBR3, TNFSF15, VCAM1, XRCC4

Column: 41467_2021_21146_MOESM12_ESM.xlsx-Supplemental_Data_File_10-Unnamed_329
Caption: according to analyses using the hypergeometric test (Supplementary Fig. 4a and Supplementary Data Files 8–**10**)  Supplementary Data 10
Genes (20): APOH, COL18A1, CYP11B2, CYP1A2, GAA, GAD1, KIR2DL5A, MAP3K1, NR1H4, PCNA, PSMB5, PSMB8, RELA, RNF213, S100A1, SNX19, THBS2, TK2, TLR3, TRAF3

Column: 41467_2021_21146_MOESM12_ESM.xlsx-Supplemental_Data_File_10-Unnamed_330
Caption: according to analyses using the hypergeometric test (Supplementary Fig. 4a and Supplementary Data Files 8–**10**)  Supplementary Data 10
Genes (20): APP, CHEK1, COL1A2, CYP2A6, JAK2, LPP, LTF, MTHFD1, NOX1, PTX3, SDHB, TIAM1, TLR1, TNFRSF8, TNNI3, TOMM40, TP53, TRAF5, TSPYL2, UBASH3A

Column: 41467_2021_21146_MOESM12_ESM.xlsx-Supplemental_Data_File_10-Unnamed_331
Caption: according to analyses using the hypergeometric test (Supplementary Fig. 4a and Supplementary Data Files 8–**10**)  Supplementary Data 10
Genes (20): ADRB3, ALS2, AP3M2, CAMK4, CCND1, CCNH, COL9A1, CYP1A2, IL3, KL, KLRC1, MC4R, MVK, PPIA, SOD3, SRY, TCF21, TGFB3, TIMP2, TRAF6

Column: 41467_2021_21146_MOESM12_ESM.xlsx-Supplemental_Data_File_10-Unnamed_332
Caption: according to analyses using the hypergeometric test (Supplementary Fig. 4a and Supplementary Data Files 8–**10**)  Supplementary Data 10
Genes (20): CIITA, CREB3L2, CYP2B6, ERCC4, FCAR, IFI44L, IL18R1, KDM6B, MBP, MMP8, NCOA3, NFKB2, PTGS1, SEC16B, STAT3, TCN1, TIMP4, TLR1, TPM1, TYR

Column: 41467_2021_21146_MOESM12_ESM.xlsx-Supplemental_Data_File_10-Unnamed_333
Caption: according to analyses using the hypergeometric test (Supplementary Fig. 4a and Supplementary Data Files 8–**10**)  Supplementary Data 10
Genes (20): CALCA, COG2, CUBN, CYP2C9, GAD2, IL24, IL33, KIR2DS4, LDB3, LPIN3, MICB, MYD88, NOX5, NR3C2, RORA, SAA1, SF3B1, TAF1, TCN2, TGFBR1

Column: 41467_2021_21146_MOESM12_ESM.xlsx-Supplemental_Data_File_10-Unnamed_334
Caption: according to analyses using the hypergeometric test (Supplementary Fig. 4a and Supplementary Data Files 8–**10**)  Supplementary Data 10
Genes (20): ADIPOR2, CHRNA5, COL2A1, CX3CL1, CYP1A2, CYSLTR1, DPP4, EPC1, HLA-DMB, MDM4, MIF, MYH9, PDK2, PRL, RXRB, SOCS3, TGFB2, TGFBR2, TNFSF4, ZCWPW1

Column: 41467_2021_21146_MOESM12_ESM.xlsx-Supplemental_Data_File_10-Unnamed_335
Caption: according to analyses using the hypergeometric test (Supplementary Fig. 4a and Supplementary Data Files 8–**10**)  Supplementary Data 10
Genes (20): BDNF, C1QA, CDH1, CLCN1, CXCR4, DRD2, EDEM2, IRF4, MBD6, MUC4, NF1, PDK1, SLCO1B1, STEAP4, TNFAIP3, TNFRSF1A, TNFRSF1B, TNFSF10, TYK2, XBP1

Column: 41467_2021_21146_MOESM12_ESM.xlsx-Supplemental_Data_File_10-Unnamed_336
Caption: according to analyses using the hypergeometric test (Supplementary Fig. 4a and Supplementary Data Files 8–**10**)  Supplementary Data 10
Genes (20): CASP3, CCL21, CD19, CHEK2, CRHR1, DIAPH2, DRD4, HBA1, IFNAR1, IL7, LAT2, LYN, MYB, PIK3R1, PSRC1, SOX6, TOP2B, TRAF6, TRPM2, XPC

Column: 41467_2021_21146_MOESM12_ESM.xlsx-Supplemental_Data_File_10-Unnamed_337
Caption: according to analyses using the hypergeometric test (Supplementary Fig. 4a and Supplementary Data Files 8–**10**)  Supplementary Data 10
Genes (20): ADIPOR2, ATOX1, BCHE, CCR2, CDKAL1, CPS1, CTLA4, DKK3, FAM167A, FURIN, IL23R, JAG1, KIF5A, LRP5, MUC1, NFKB2, PAX4, TAP1, UCP3, WRN

Column: 41467_2021_21146_MOESM12_ESM.xlsx-Supplemental_Data_File_10-Unnamed_338
Caption: according to analyses using the hypergeometric test (Supplementary Fig. 4a and Supplementary Data Files 8–**10**)  Supplementary Data 10
Genes (20): ABCC1, AGT, AKT1, ATF1, CD5, CLU, CRH, CXCL1, CYFIP1, DEFB104B, DSC2, EDN1, HSPB1, IL7, MECP2, MYLK2, PPARGC1A, PRKCH, SELE, TYRO3

Column: 41467_2021_21146_MOESM12_ESM.xlsx-Supplemental_Data_File_10-Unnamed_339
Caption: according to analyses using the hypergeometric test (Supplementary Fig. 4a and Supplementary Data Files 8–**10**)  Supplementary Data 10
Genes (20): APOM, BACH2, COL3A1, CTH, DNMT3B, DSG2, ELAC2, ENO2, IFNA6, IL27, KIR2DS4, MED13L, NME1, NUDT1, PTPRD, RAB4B, RARG, SERPINA6, TNFSF18, UTY

Column: 41467_2021_21146_MOESM12_ESM.xlsx-Supplemental_Data_File_10-Unnamed_340
Caption: according to analyses using the hypergeometric test (Supplementary Fig. 4a and Supplementary Data Files 8–**10**)  Supplementary Data 10
Genes (20): ADH1B, APOM, CFTR, CHRM3, CRY2, ENPP1, GCLC, HMOX1, IKZF3, KIR2DL4, MYH7B, MYOZ3, PGR, PNPLA2, PYROXD1, RASSF6, TNFAIP3, TNFRSF8, UGT1A7, XRCC1

Column: 41467_2021_21146_MOESM12_ESM.xlsx-Supplemental_Data_File_10-Unnamed_341
Caption: according to analyses using the hypergeometric test (Supplementary Fig. 4a and Supplementary Data Files 8–**10**)  Supplementary Data 10
Genes (20): ACP2, ADAMTS2, AKR1C2, CCR6, CHI3L1, ENPP1, EPOR, GNB3, GPX4, HSPA1A, IL12B, NAMPT, NAT2, RAG1, ROCK2, SERPINA1, STAT3, TNF, TNFSF8, TTR

Column: 41467_2021_21146_MOESM12_ESM.xlsx-Supplemental_Data_File_10-Unnamed_342
Caption: according to analyses using the hypergeometric test (Supplementary Fig. 4a and Supplementary Data Files 8–**10**)  Supplementary Data 10
Genes (20): ABCG2, ACP1, BMP2, CD79B, CFB, CXCL9, EDN1, F8, IL23R, MFN2, MIA, PTPRE, RALBP1, RIT2, SERPINA3, SLC2A4, STC2, TRAF2, UBASH3A, UTS2

Column: 41467_2021_21146_MOESM12_ESM.xlsx-Supplemental_Data_File_10-Unnamed_343
Caption: according to analyses using the hypergeometric test (Supplementary Fig. 4a and Supplementary Data Files 8–**10**)  Supplementary Data 10
Genes (20): ACP1, CD70, COL1A1, CXCL16, EDN2, FKBP9, JUN, KIR2DS2, LNX1, MAP3K5, MLXIPL, MYL1, OPRM1, PHF11, PIK3R1, PLCD3, POMC, PTGS2, TRAF6, VCAM1

Column: 41467_2021_21146_MOESM12_ESM.xlsx-Supplemental_Data_File_10-Unnamed_344
Caption: according to analyses using the hypergeometric test (Supplementary Fig. 4a and Supplementary Data Files 8–**10**)  Supplementary Data 10
Genes (20): ABCC4, ATP1B1, C4BPA, CACNA1C, CCR2, CD244, EDN3, ETV5, G6PD, GAS6, GHR, IL18RAP, IRAK3, JRKL, MS4A2, NAGS, NPS, NR1I3, P2RY2, UGT1A7

Column: 41467_2021_21146_MOESM12_ESM.xlsx-Supplemental_Data_File_10-Unnamed_345
Caption: according to analyses using the hypergeometric test (Supplementary Fig. 4a and Supplementary Data Files 8–**10**)  Supplementary Data 10
Genes (20): AKT1, APOA4, APTX, BAX, CASR, EDN3, GBE1, HNF1B, HPSE, NQO1, PAFAH1B1, PARP1, PRF1, PTGIR, PTGS1, SERPINA1, SIRT1, TRPS1, UGT2B7, USF1

Column: 41467_2021_21146_MOESM12_ESM.xlsx-Supplemental_Data_File_10-Unnamed_346
Caption: according to analyses using the hypergeometric test (Supplementary Fig. 4a and Supplementary Data Files 8–**10**)  Supplementary Data 10
Genes (19): A2M, ADIPOR1, ALDH2, BLTP3A, C4BPB, CDKN2A, CLRN1, CSMD1, EZH2, FAAH, GDF10, HTR2A, KIDINS220, KIR2DL3, MYBPC2, NQO1, PECAM1, PROCR, RNF43

Column: 41467_2021_21146_MOESM12_ESM.xlsx-Supplemental_Data_File_10-Unnamed_347
Caption: according to analyses using the hypergeometric test (Supplementary Fig. 4a and Supplementary Data Files 8–**10**)  Supplementary Data 10
Genes (20): ADA, ADORA2A, APOBEC3A, BMPR1A, CA10, CEP290, DBH, GJA5, GSTA5, HTR2B, ITGB3, KLK2, MYEF2, PPP1R10, REG3A, RFWD3, SLC22A5, SUSD1, TOMM40, VCAM1

Column: 41467_2021_21146_MOESM12_ESM.xlsx-Supplemental_Data_File_10-Unnamed_348
Caption: according to analyses using the hypergeometric test (Supplementary Fig. 4a and Supplementary Data Files 8–**10**)  Supplementary Data 10
Genes (20): CD226, CRYGD, CSMD1, DDAH1, EHBP1, ERCC8, GLS, IGF1, KIR2DL2, LRP1B, MUC20, OAS1, PDGFB, PPP2R1A, PSMD3, SLC6A4, SPP1, SV2C, TMEM39A, TRIM22

Column: 41467_2021_21146_MOESM12_ESM.xlsx-Supplemental_Data_File_10-Unnamed_349
Caption: according to analyses using the hypergeometric test (Supplementary Fig. 4a and Supplementary Data Files 8–**10**)  Supplementary Data 10
Genes (19): ATXN2, BMP6, CAV1, ENG, FCN2, GPC1, IGFBP2, IL1R1, KCNC3, KCNQ1, LIMK2, PLA2R1, PRNP, PROCR, PTPN22, RNF112, RNPC3, SHMT1, TEX15

Column: 41467_2021_21146_MOESM12_ESM.xlsx-Supplemental_Data_File_10-Unnamed_350
Caption: according to analyses using the hypergeometric test (Supplementary Fig. 4a and Supplementary Data Files 8–**10**)  Supplementary Data 10
Genes (20): ALAD, CAV2, CD80, ENPEP, ERBB3, GPNMB, IFNA14, KCNJ5, KCNQ2, KIF3C, KIT, MDM2, PDGFC, PPARGC1B, RIT1, SHMT2, SLC22A1, SLC2A1, SPP1, TEX14

Column: 41467_2021_21146_MOESM12_ESM.xlsx-Supplemental_Data_File_10-Unnamed_351
Caption: according to analyses using the hypergeometric test (Supplementary Fig. 4a and Supplementary Data Files 8–**10**)  Supplementary Data 10
Genes (20): AGXT, BAK1, CASR, CCL8, CRK, EPHX1, EPHX2, FTO, GRK5, HRAS, ITLN1, MECP2, MTAP, MUC5AC, NELL1, NFKBIL1, SELP, SLC39A8, SOD1, TNFRSF1A

Column: 41467_2021_21146_MOESM12_ESM.xlsx-Supplemental_Data_File_10-Unnamed_352
Caption: according to analyses using the hypergeometric test (Supplementary Fig. 4a and Supplementary Data Files 8–**10**)  Supplementary Data 10
Genes (20): ALDH2, ARID5B, CARD9, CCNE1, CDC25C, CYP2C19, EIF2AK4, EPHX2, ERCC6L2, FOXC2, FRMD4A, GYPC, MAP2K4, MTR, NAA25, NNMT, PCSK5, RAG1, REL, TXNRD2

Column: 41467_2021_21146_MOESM12_ESM.xlsx-Supplemental_Data_File_10-Unnamed_353
Caption: according to analyses using the hypergeometric test (Supplementary Fig. 4a and Supplementary Data Files 8–**10**)  Supplementary Data 10
Genes (20): BLK, CASP9, CUBN, CYP17A1, EDN2, ERBB2, HDLBP, HLA-DMA, IL6R, MAVS, MVK, PON2, RELA, SFTPD, SLC25A13, SMAD4, STOX1, TIMP2, UGT1A9, ZNF555

Column: 41467_2021_21146_MOESM12_ESM.xlsx-Supplemental_Data_File_10-Unnamed_354
Caption: according to analyses using the hypergeometric test (Supplementary Fig. 4a and Supplementary Data Files 8–**10**)  Supplementary Data 10
Genes (20): ABCB1, CCL19, CD24, CSMD1, DHFR, DRD3, ERBB3, GHR, HES1, IMPA2, ITPR3, LDB3, LYPLAL1, P2RX4, PPM1D, PRF1, RBFOX1, RELB, SELENON, XRCC3

Column: 41467_2021_21146_MOESM12_ESM.xlsx-Supplemental_Data_File_10-Unnamed_355
Caption: according to analyses using the hypergeometric test (Supplementary Fig. 4a and Supplementary Data Files 8–**10**)  Supplementary Data 10
Genes (20): ADIPOR2, BAK1, CARD8, CCL21, CCL7, CPT1B, CYP1A1, ERBB4, FPR1, GLI3, GOPC, HIF3A, ITGA2B, KIR2DS2, LIPF, NOD2, OGG1, P2RX7, PECAM1, RFC1

Column: 41467_2021_21146_MOESM12_ESM.xlsx-Supplemental_Data_File_10-Unnamed_356
Caption: according to analyses using the hypergeometric test (Supplementary Fig. 4a and Supplementary Data Files 8–**10**)  Supplementary Data 10
Genes (20): ACE2, AIF1, AKT3, CCNE1, CX3CL1, ERAP1, FCER2, FURIN, FUT2, GSR, HIVEP2, HLA-DQA2, IL6ST, KIF3A, MCPH1, PRKAG2, PTGS1, PTGS2, SGCZ, TLR1

Column: 41467_2021_21146_MOESM12_ESM.xlsx-Supplemental_Data_File_10-Unnamed_357
Caption: according to analyses using the hypergeometric test (Supplementary Fig. 4a and Supplementary Data Files 8–**10**)  Supplementary Data 10
Genes (20): AICDA, AKT2, AR, BCAN, BCL2, CASP8, ESR2, GRIK2, GZMB, HLA-B, HNF4A, IFNG, NPHS1, PLAU, PLEKHA1, PPP1R3B, SALL1, TBC1D24, TEC, VKORC1

Column: 41467_2021_21146_MOESM12_ESM.xlsx-Supplemental_Data_File_10-Unnamed_358
Caption: according to analyses using the hypergeometric test (Supplementary Fig. 4a and Supplementary Data Files 8–**10**)  Supplementary Data 10
Genes (20): ADNP2, APC, BCL7A, COL18A1, CYP1B1, FCGR2A, FOXG1, GZMB, HLA-E, HTRA2, IFI27, IL18R1, KIR2DS2, LTB, MTHFD1, PDCD1, RNF213, SERPINE2, SLC22A5, VEGFB

Column: 41467_2021_21146_MOESM12_ESM.xlsx-Supplemental_Data_File_10-Unnamed_359
Caption: according to analyses using the hypergeometric test (Supplementary Fig. 4a and Supplementary Data Files 8–**10**)  Supplementary Data 10
Genes (20): AIRE, ARID5B, BCL2L2, CRHR1, DDAH2, FCGR3B, HLA-DRB5, HMBS, IDH2, LEP, MICA, MMP7, NFKB1, NR3C1, PLCB4, PTPRD, PTTG1, RELA, SOAT1, ZNF202

Column: 41467_2021_21146_MOESM12_ESM.xlsx-Supplemental_Data_File_10-Unnamed_360
Caption: according to analyses using the hypergeometric test (Supplementary Fig. 4a and Supplementary Data Files 8–**10**)  Supplementary Data 10
Genes (20): AFF1, APOBEC3A, BCORL1, CAV1, CCR9, DRD4, GLT1D1, HNF4A, HSPA4, HSPB6, IER3, IL18RAP, IL3, INS, KIR2DS1, NINJ2, RORA, SOD1, THPO, TRAF6

Column: 41467_2021_21146_MOESM12_ESM.xlsx-Supplemental_Data_File_10-Unnamed_361
Caption: according to analyses using the hypergeometric test (Supplementary Fig. 4a and Supplementary Data Files 8–**10**)  Supplementary Data 10
Genes (20): ADRA1B, AMPD1, AR, ATN1, CASP7, COL11A2, CXCR6, FAM167A, IFNGR1, IGFBP3, MGMT, MMP12, MMP24, NFE2L1, P2RX7, SERPINC1, SLC45A2, SOD2, STING1, TGFB2

Column: 41467_2021_21146_MOESM12_ESM.xlsx-Supplemental_Data_File_10-Unnamed_362
Caption: according to analyses using the hypergeometric test (Supplementary Fig. 4a and Supplementary Data Files 8–**10**)  Supplementary Data 10
Genes (20): ACP1, ADRB1, B4GALT1, IFI16, IL19, INHBE, JAK2, KDR, MGP, MMP13, MT3, MYBPC3, NPHS1, PDZK1, SGCB, SIRT1, SOX3, STAT1, TGFB3, UTS2

Column: 41467_2021_21146_MOESM12_ESM.xlsx-Supplemental_Data_File_10-Unnamed_363
Caption: according to analyses using the hypergeometric test (Supplementary Fig. 4a and Supplementary Data Files 8–**10**)  Supplementary Data 10
Genes (20): ABCC1, BECN1, CASP12, CDH1, CSF3, CYP24A1, EPHX4, IL13, ITM2A, KIR3DL1, LDB3, MTHFD1, PHRF1, PMM2, POLD1, SP1, TGFBR1, TIA1, TNFRSF12A, TPH2

Column: 41467_2021_21146_MOESM12_ESM.xlsx-Supplemental_Data_File_10-Unnamed_364
Caption: according to analyses using the hypergeometric test (Supplementary Fig. 4a and Supplementary Data Files 8–**10**)  Supplementary Data 10
Genes (20): ATP5F1A, C4A, CCND2, CDKN2A, COL11A2, CRBN, DRD2, GGT1, IL21R, KCNE1, KIR3DL2, LAMB1, MBP, MSH5, NEDD4, SHMT1, SPINK1, TGFBR2, TMTC2, TNNI2

Column: 41467_2021_21146_MOESM12_ESM.xlsx-Supplemental_Data_File_10-Unnamed_365
Caption: according to analyses using the hypergeometric test (Supplementary Fig. 4a and Supplementary Data Files 8–**10**)  Supplementary Data 10
Genes (20): ADRA2B, C4B, CD55, CDKN2B, GHR, GP6, IDE, IFNAR1, IL15RA, IL6, KCNH2, LEPR, NFKBIB, RIPPLY2, SLC6A3, SPP1, TGM1, TIMP3, TNNT2, TYR

Column: 41467_2021_21146_MOESM12_ESM.xlsx-Supplemental_Data_File_10-Unnamed_366
Caption: according to analyses using the hypergeometric test (Supplementary Fig. 4a and Supplementary Data Files 8–**10**)  Supplementary Data 10
Genes (20): C2, CSK, CYP11B2, CYP2E1, FA2H, IFNAR2, IL12RB1, IL1R1, IRF5, KIR2DL4, KLRC2, LIMS1, NLRP3, NOS3, PAFAH1B1, SCN3B, SPTB, TFPI, TLR6, TPH1

Column: 41467_2021_21146_MOESM12_ESM.xlsx-Supplemental_Data_File_10-Unnamed_367
Caption: according to analyses using the hypergeometric test (Supplementary Fig. 4a and Supplementary Data Files 8–**10**)  Supplementary Data 10
Genes (20): ATXN3, CCL2, CCL26, CTSS, E2F1, EML4, GCKR, IL31, JAK1, LEPR, LGALS3, LOX, LTA4H, PRKAA2, SLC17A5, SLC6A9, SLC7A9, SPG11, TNFAIP3, TNFRSF11B

Column: 41467_2021_21146_MOESM12_ESM.xlsx-Supplemental_Data_File_10-Unnamed_368
Caption: according to analyses using the hypergeometric test (Supplementary Fig. 4a and Supplementary Data Files 8–**10**)  Supplementary Data 10
Genes (20): ANKRD55, APOBEC3A, C4A, CCR2, CD28, CLEC4M, EIF2AK2, FBN2, GSR, IRS2, LOXL2, MMP7, NDUFB4, P2RX7, PDZK1, RHOB, SHH, SLC11A1, STX1B, TRIM22

Column: 41467_2021_21146_MOESM12_ESM.xlsx-Supplemental_Data_File_10-Unnamed_369
Caption: according to analyses using the hypergeometric test (Supplementary Fig. 4a and Supplementary Data Files 8–**10**)  Supplementary Data 10
Genes (20): ADAM12, BMP2, C4B, EEFSEC, ESR1, ESR2, HLA-C, IL23A, IRF9, ITGAV, KAT2B, KIR3DS1, LEP, MAFF, MAP3K1, NOS1, RPL5, SOS1, TLR3, TOR1A

Column: 41467_2021_21146_MOESM12_ESM.xlsx-Supplemental_Data_File_10-Unnamed_370
Caption: according to analyses using the hypergeometric test (Supplementary Fig. 4a and Supplementary Data Files 8–**10**)  Supplementary Data 10
Genes (20): ALOX12, CIITA, FCGR1A, HLA-A, IL23A, ITGA2, KIR2DS5, MAGED2, MRC2, NOS2, PCGF2, RAB8A, SLC22A4, SPINK1, TCN2, TNFSF15, TOMM40, TRPS1, TYMS, UBE2Z

Column: 41467_2021_21146_MOESM12_ESM.xlsx-Supplemental_Data_File_10-Unnamed_371
Caption: according to analyses using the hypergeometric test (Supplementary Fig. 4a and Supplementary Data Files 8–**10**)  Supplementary Data 10
Genes (20): ADAM17, CTNNB1, ERCC1, FCGR3A, HLA-G, HNF4A, IL1R2, MEGF10, MERTK, MMP2, MYOC, NFRKB, NR1H3, RBPJ, SCNN1G, SLC6A2, SMAD3, TGFB1, TLR6, TNFRSF6B

Column: 41467_2021_21146_MOESM12_ESM.xlsx-Supplemental_Data_File_10-Unnamed_372
Caption: according to analyses using the hypergeometric test (Supplementary Fig. 4a and Supplementary Data Files 8–**10**)  Supplementary Data 10
Genes (20): DRAM1, EDNRA, GGH, HSPA1A, ICAM1, IFNGR2, IL9, LCE3C, MC4R, MCL1, MECP2, MYH13, NCF2, NPPB, REL, RET, SLC19A1, SUCLA2, TIMP4, UBD

Column: 41467_2021_21146_MOESM12_ESM.xlsx-Supplemental_Data_File_10-Unnamed_373
Caption: according to analyses using the hypergeometric test (Supplementary Fig. 4a and Supplementary Data Files 8–**10**)  Supplementary Data 10
Genes (20): AGER, ARL6IP5, ASCL1, CPT1A, HAVCR1, HSPA1B, IAPP, IFNGR2, IL7R, MDM2, MT-CO1, N4BP3, PDCD1, PRDM1, RELA, SCNN1A, SLC11A2, TAPBP, TEX11, TRPC4

Column: 41467_2021_21146_MOESM12_ESM.xlsx-Supplemental_Data_File_10-Unnamed_374
Caption: according to analyses using the hypergeometric test (Supplementary Fig. 4a and Supplementary Data Files 8–**10**)  Supplementary Data 10
Genes (20): AGT, ATM, CCR7, CRP, CXCL13, CYP3A4, ELMO1, GSTO2, HLA-F, HSPA1L, IRF3, NDRG1, NUDT1, POLD2, REN, SAA2, SMAD7, TNFRSF9, TNFSF11, VIPR2

Column: 41467_2021_21146_MOESM12_ESM.xlsx-Supplemental_Data_File_10-Unnamed_375
Caption: according to analyses using the hypergeometric test (Supplementary Fig. 4a and Supplementary Data Files 8–**10**)  Supplementary Data 10
Genes (20): CBS, CCL19, CHIT1, COMT, CXCL10, DHFR, DUSP1, GSTO1, HBB, IFNAR2, MMP13, MMP8, NEDD9, NEURL2, RAD17, RFC1, RGS1, SMAD3, SV2B, TXNRD2

Column: 41467_2021_21146_MOESM12_ESM.xlsx-Supplemental_Data_File_10-Unnamed_376
Caption: according to analyses using the hypergeometric test (Supplementary Fig. 4a and Supplementary Data Files 8–**10**)  Supplementary Data 10
Genes (20): ADRA2A, CCL21, CENPE, COMT, ELF5, FOLH1, GABBR2, GLIS3, HGF, KLRC1, LIG3, MEAK7, NBN, NFATC4, NFKB2, NPSR1, PTGIR, RBL1, SLC4A7, TREX1

Column: 41467_2021_21146_MOESM12_ESM.xlsx-Supplemental_Data_File_10-Unnamed_377
Caption: according to analyses using the hypergeometric test (Supplementary Fig. 4a and Supplementary Data Files 8–**10**)  Supplementary Data 10
Genes (20): ARNT, BHMT, COL11A2, CTTN, ETFB, ETV5, FCER1A, GHRL, GSS, HNMT, HPSE, IGF2BP2, IL16, KIR2DS4, MYD88, NINJ2, PER3, PTGIS, SRD5A1, UBE2B

Column: 41467_2021_21146_MOESM12_ESM.xlsx-Supplemental_Data_File_10-Unnamed_378
Caption: according to analyses using the hypergeometric test (Supplementary Fig. 4a and Supplementary Data Files 8–**10**)  Supplementary Data 10
Genes (20): ATF6, BCL2L10, CASP3, CD226, CD244, CD274, CHRDL1, CXCL16, CYBA, CYP3A4, DEFB1, GSTM4, IRS1, LRP1, LTB4R, MIF, NOTCH4, PRODH, RFC4, SLC17A5

Column: 41467_2021_21146_MOESM12_ESM.xlsx-Supplemental_Data_File_10-Unnamed_379
Caption: according to analyses using the hypergeometric test (Supplementary Fig. 4a and Supplementary Data Files 8–**10**)  Supplementary Data 10
Genes (20): BIK, CXCR2, CYP2E1, FCRL3, GSTM5, GSTT1, IL1R2, KEAP1, KIDINS220, LDHA, NPAS2, PNMA2, PPARG, PTGDS, SELL, SMARCB1, TANK, TNFRSF13B, TNFRSF6B, UBASH3A

Column: 41467_2021_21146_MOESM12_ESM.xlsx-Supplemental_Data_File_10-Unnamed_380
Caption: according to analyses using the hypergeometric test (Supplementary Fig. 4a and Supplementary Data Files 8–**10**)  Supplementary Data 10
Genes (20): ATG16L1, CHRNA3, CSF2, GRHPR, GSTM2, HSD3B1, IGF2, IL5RA, KIR2DL5A, MED12, MR1, NFAT5, NPR1, OASL, PINK1, RAD50, RNF213, SCUBE2, SESN1, TNXB

Column: 41467_2021_21146_MOESM12_ESM.xlsx-Supplemental_Data_File_10-Unnamed_381
Caption: according to analyses using the hypergeometric test (Supplementary Fig. 4a and Supplementary Data Files 8–**10**)  Supplementary Data 10
Genes (20): ABCC5, ATG2A, CHRNA5, CSNK2B, DDX39B, DNMT1, GH1, HSPA1A, IKZF4, IL3, MASP2, OPN3, OVOL1, PRC1, PTPRD, SLC2A1, SMARCA2, TNFRSF8, TXN, XPC

Column: 41467_2021_21146_MOESM12_ESM.xlsx-Supplemental_Data_File_10-Unnamed_382
Caption: according to analyses using the hypergeometric test (Supplementary Fig. 4a and Supplementary Data Files 8–**10**)  Supplementary Data 10
Genes (20): AIFM1, BMP2, BTLA, CDKN2A, CLPTM1L, CYP27A1, F11, GLRA3, GNB3, GRK5, KIR3DS1, LPL, NLRP3, NOX1, PAM, PLCD3, PTPN11, PTPRJ, SDHD, SOD3

Column: 41467_2021_21146_MOESM12_ESM.xlsx-Supplemental_Data_File_10-Unnamed_383
Caption: according to analyses using the hypergeometric test (Supplementary Fig. 4a and Supplementary Data Files 8–**10**)  Supplementary Data 10
Genes (20): CXCL10, CXCL16, DDX20, ERCC2, F3, GLO1, IGFBP3, IKZF1, IL15, KIR2DL1, LPL, PELI2, PON1, SELE, SETDB2, SLC23A2, TIRAP, TLR6, TYRP1, VEGFA

Column: 41467_2021_21146_MOESM12_ESM.xlsx-Supplemental_Data_File_10-Unnamed_384
Caption: according to analyses using the hypergeometric test (Supplementary Fig. 4a and Supplementary Data Files 8–**10**)  Supplementary Data 10
Genes (18): AMPD1, CHUK, GSTO1, HIF1A, IL3, KIR2DL2, KIR2DS5, MACROH2A1, MS4A2, PGF, POLG2, RAD51, SLC1A1, SPRED2, STAT6, TLR6, TMEM39A, TNFSF10

Column: 41467_2021_21146_MOESM12_ESM.xlsx-Supplemental_Data_File_10-Unnamed_385
Caption: according to analyses using the hypergeometric test (Supplementary Fig. 4a and Supplementary Data Files 8–**10**)  Supplementary Data 10
Genes (19): A2M, ANGPTL3, APOM, BCHE, CDKAL1, COL3A1, CREB1, CYCS, HLA-DPA1, IDO1, IL6ST, KIR2DL4, MICA, PGM3, PHACTR3, PPP1R1B, SMARCA2, TNFSF13B, ZNF627

Column: 41467_2021_21146_MOESM12_ESM.xlsx-Supplemental_Data_File_10-Unnamed_386
Caption: according to analyses using the hypergeometric test (Supplementary Fig. 4a and Supplementary Data Files 8–**10**)  Supplementary Data 10
Genes (20): APOA2, APOA5, ATRX, CCR2, COL2A1, CRYAB, CSF2, ELN, ENG, IGFBP1, IL1R1, KEAP1, KIR2DS1, KLRC3, LRP2, MELK, PHLDA1, RELN, RRM2, SLC26A8

Column: 41467_2021_21146_MOESM12_ESM.xlsx-Supplemental_Data_File_10-Unnamed_387
Caption: according to analyses using the hypergeometric test (Supplementary Fig. 4a and Supplementary Data Files 8–**10**)  Supplementary Data 10
Genes (20): ADH1C, AGTR1, APOH, APOL1, BAD, BCL2, EGFR, ERCC2, GLP1R, IGF2, IL22RA2, IL27, ITGAL, MED12, MYH2, PLCG2, RASA1, RXRA, SLC15A4, ZC3H12A

Column: 41467_2021_21146_MOESM12_ESM.xlsx-Supplemental_Data_File_10-Unnamed_388
Caption: according to analyses using the hypergeometric test (Supplementary Fig. 4a and Supplementary Data Files 8–**10**)  Supplementary Data 10
Genes (20): APOA5, BDNF, BTLA, CC2D2A, CPT2, DCBLD2, DKC1, DMPK, EGFR, GC, HNRNPM, HSD3B2, HSPA2, JAK1, NOS1, PALB2, PPARG, SELL, SOX2, TNFSF13

Column: 41467_2021_21146_MOESM12_ESM.xlsx-Supplemental_Data_File_10-Unnamed_389
Caption: according to analyses using the hypergeometric test (Supplementary Fig. 4a and Supplementary Data Files 8–**10**)  Supplementary Data 10
Genes (20): ATXN2, BCL3, CHUK, CLCA1, CX3CR1, DPP4, DRD2, EDNRB, GNPDA2, HLA-DRB5, KCNJ1, MAP2K4, MMP12, NOTCH4, PSAP, PTGS1, PTK2B, TYK2, TYMS, UTS2

Column: 41467_2021_21146_MOESM12_ESM.xlsx-Supplemental_Data_File_10-Unnamed_390
Caption: according to analyses using the hypergeometric test (Supplementary Fig. 4a and Supplementary Data Files 8–**10**)  Supplementary Data 10
Genes (19): ADRB3, ATP2A1, CDH13, CLCN2, CYBB, DLG2, ERO1A, FCGR2C, GH1, HLA-DRB3, IGF1R, JAK2, MARCO, NR3C1, NSD1, PTPRR, ROS1, SLC46A1, WIF1

Column: 41467_2021_21146_MOESM12_ESM.xlsx-Supplemental_Data_File_10-Unnamed_391
Caption: according to analyses using the hypergeometric test (Supplementary Fig. 4a and Supplementary Data Files 8–**10**)  Supplementary Data 10
Genes (19): ATP2B1, BCL7B, BCR, CENPH, CTH, CYP17A1, GSTA3, HMG20A, HRNR, IFNA1, IL24, KCNMA1, KLRK1, MLH3, RASSF2, SCARA3, SERPINA3, TNFRSF14, TNFSF15

Column: 41467_2021_21146_MOESM12_ESM.xlsx-Supplemental_Data_File_10-Unnamed_392
Caption: according to analyses using the hypergeometric test (Supplementary Fig. 4a and Supplementary Data Files 8–**10**)  Supplementary Data 10
Genes (19): ATG10, ATXN2, COL1A2, COL4A4, CSF1R, CYP3A5, FAM13A, GJA1, GRB14, IFNGR2, IRF5, LRP1, PPP1R13L, PRM2, RBKS, SH2D2A, TERT, TGFBR2, ZNF580

Column: 41467_2021_21146_MOESM12_ESM.xlsx-Supplemental_Data_File_10-Unnamed_393
Caption: according to analyses using the hypergeometric test (Supplementary Fig. 4a and Supplementary Data Files 8–**10**)  Supplementary Data 10
Genes (19): APOM, ATG7, CARD11, CAV1, CBX8, CCL13, COL2A1, CYP4A11, GATA2, KIR2DS4, MCM6, MIA3, OSR1, PSEN1, RHOBTB1, SCD, SLC6A4, TBX21, VPS4A

Column: 41467_2021_21146_MOESM12_ESM.xlsx-Supplemental_Data_File_10-Unnamed_394
Caption: according to analyses using the hypergeometric test (Supplementary Fig. 4a and Supplementary Data Files 8–**10**)  Supplementary Data 10
Genes (19): ADA, ANGPT2, AR, BGLAP, BPI, CD274, COL13A1, COL4A2, CXCL12, FBLN5, FBRSL1, GABRD, GDF2, HSPA8, MPO, PON2, RBM45, RLN1, SERPINA6

Column: 41467_2021_21146_MOESM12_ESM.xlsx-Supplemental_Data_File_10-Unnamed_395
Caption: according to analyses using the hypergeometric test (Supplementary Fig. 4a and Supplementary Data Files 8–**10**)  Supplementary Data 10
Genes (19): AIP, CCR2, CPB2, FCER2, FUS, GH1, HSP90AA1, IKBKE, IL19, KLF6, MB, MFSD8, MT1A, PDX1, POR, RPL27A, TGFBR2, TNFRSF10A, TREM1

Column: 41467_2021_21146_MOESM12_ESM.xlsx-Supplemental_Data_File_10-Unnamed_396
Caption: according to analyses using the hypergeometric test (Supplementary Fig. 4a and Supplementary Data Files 8–**10**)  Supplementary Data 10
Genes (19): CSF1, FANCA, GHRL, HIF1A, IFNAR1, IL1R1, IL27, INS, IRAK1, P2RX7, PCYT1A, PPARGC1B, RRAS, SH2B3, SOCS3, STX1B, TOX, TRPC6, UCP1

Column: 41467_2021_21146_MOESM12_ESM.xlsx-Supplemental_Data_File_10-Unnamed_397
Caption: according to analyses using the hypergeometric test (Supplementary Fig. 4a and Supplementary Data Files 8–**10**)  Supplementary Data 10
Genes (19): ANXA2, CA2, CCR1, CDK6, CSF2, DCD, F11, IFNB1, KIR2DS2, LY96, MFN2, MMP12, MYL2, PLAU, SIRT3, STX2, TANK, TNC, TUBGCP5

Column: 41467_2021_21146_MOESM12_ESM.xlsx-Supplemental_Data_File_10-Unnamed_398
Caption: according to analyses using the hypergeometric test (Supplementary Fig. 4a and Supplementary Data Files 8–**10**)  Supplementary Data 10
Genes (18): ADCY9, AKAP9, CLTC, CSK, CYBA, DDAH2, GATA1, GPX1, IL19, MAPK14, MMP1, MYL3, NR1H4, SLC2A14, SLCO1B1, TRIM5, UBQLN1, VKORC1
